Paper: PMC8182650
Source: Rummagene, which extracts columns of genes from supplementary tables. Genes are given as human symbols even where the study used another organism, and not in the table's order.

Column: MSB-17-e10207-s014.xlsx-D_TS_Degron-Gene
Caption: with high transcript levels (KS test, P‐value < 1.9 × 10−20; Fig 3A, Dataset **EV4**)  Dataset EV4  Click here for additional data file
Genes (57): AIRE, CACNB4, CDC123, CHCHD4, CIAPIN1, COG4, CWC22, CWC25, DAD1, DSN1, EEF1A1, EMG1, FAF1, GAB1, GINS3, GINS4, GPN3, LTO1, LYRM4, MAP3K5, NAF1, NOL6, NOP14, NOP53, NOP9, NSMCE3, NTSR2, PAM16, PES1, PEX5, PNO1, PTGS1, RIOK2, RPF1, RRP12, RRP15, RRP36, SHQ1, SURF6, TAMM41, TEN1, TICRR, TIMM50, TRMT112, TTI1, TTI2, UTP11, UTP15, UTP18, UTP25, UTP6, WDR36, WDR43, WDR46, WDR82, YIF1A, ZPR1
